Paper: PMC10046941
Gene lists read by software from the paper's tables and supplementary files (Rummagene). Names were converted to human gene symbols, whatever the organism studied; row order is not kept.

Column: cells-12-00854.nxml--Genes
Genes (9): CD44 MMP9 GAPDH MMP2 MMP7 SPP1 CTSB NLRP3 LAMP1
